Paper: PMC10348648
Gene lists read by software from the paper's tables and supplementary files (Rummagene). Names were converted to human gene symbols, whatever the organism studied; row order is not kept.

Column: hhf-16-e010255.pdf-8-Gene
Genes (39): ENTPD6, HDAC8, MCEMP1, IFNA5, MYL5, PCDHGA10, CHFR, SLAMF8, SLC3A1, CTRL, NDC80, KCNIP1, ADGRB3, TIMM21, GP1BA, POLI, PCK1, DDX23, PSMA3, HAVCR1, CCL3L1, SSU72, LRRC24, TMEFF1, BACH1, FANCL, MPST, DIPK1C, CD96, SMIM24, B3GALT2, TARDBP, CCNB2, ENTPD1, DNAJC17, CCL24, DSG1, HBD, DYRK3

Column: hhf-16-e010255.pdf-10-Gene
Genes (38): BACH1, PSMA3, C1QTNF9, CCL24, LCMT1, CXCL17, IFNA5, POLE2, MAP2K6, MPST, PCK1, MYL5, APTX, TMEFF1, FRZB, DNAJC17, DYRK3, INSL5, IL12RB1, SLAMF8, SSU72, GP1BA, TIRAP, DDX23, SULF2, SLC3A1, CCL3L1, ARSK, SMIM24, SIRPA, HDAC8, BCL2L11, RSPO3, ENTPD6, CD96, ADGRB3, ENTPD1, CDKN1A
